Paper: PMC3213682
Gene lists read by software from the paper's tables and supplementary files (Rummagene). Names were converted to human gene symbols, whatever the organism studied; row order is not kept.

Column: v1.xml-Table_1-GeneSymbol
Genes (141): ADAM28, AGBL4, AMZ1, ANAPC13, ATP2B1, BOK, BRAP, C1orf56, CACNA1C, CCDC47, CDC25C, CDK13, CERS2, CHRND, CLDN18, CLK4, CLN8, CYCS, CYP2U1, CYTIP, DDX19A, DDX20, DR1, DRD2, EDRF1, EMSY, EP300, EPB41L4A, EPHA5, ERC1, EVI5L, FAM110B, FLI1, FOXA2, GIGYF2, GJA5, GKN1, GM2A, GNAS, GUK1, H2AC14, H2AC6, H2AC8, H2BC21, H2BC5, H2BC9, HAVCR2, HHLA1, HIPK1, HLA-DMB, HNRNPC, HTR5A, IL1RAPL1, IL37, IP6K2, ITGA2B, JPH1, JPH4, KCNK2, KIF2B, KLF3, KLHL1, KMO, KMT2C, LSM4, MAGEB1, MBP, MCTS1, MED31, METTL21A, METTL6, MEX3A, MFGE8, NAA50, NBPF10, NECAP2, NFIA, NID1, NKX6-3, NOP9, NPAS2, NR5A2, NUTM1, ORC4, PAIP2, PDE6C, PDK4, PELO, PER3, PEX11A, PICK1, PIGV, PKD2L2, PPAT, PRRC2C, PSG1, RAB2A, REG4, RFX4, RGS18, SAP18, SCAMP4, SCN8A, SF3B6, SH3TC1, SIKE1, SIX2, SLC10A7, SLC18A2, SLC9A7, SMNDC1, SPIRE1, SPTY2D1, SSU72, STAG1, STXBP4, SUCNR1, TAAR1, TAGAP, TATDN2, TBPL1, TET3, TFF1, TGOLN2, TIPARP, TM2D3, TMEM33, TMEM70, TSFM, TTYH2, TVP23B, UBASH3B, UNC13C, USP19, VN1R1, WLS, WNK4, XRCC4, ZDBF2, ZNF221, ZNF567

Column: v1.xml-Table_3-GeneSymbol
Genes (82): ARHGEF7, ASCL1, ATP13A5, C12orf42, CBLN2, CCDC47, CHDH, CLDN1, CPA5, CSE1L, CUL3, CYP3A43, DDX19A, DEFB119, DOT1L, EAF1, ELMO1, ELOVL4, EML1, ETFDH, ETFRF1, FRMPD3, GIPC3, GOLGA5, GPATCH2, GPBP1L1, GULP1, H2AC6, HIF1AN, HMGCR, HOXC6, IK, KPNA4, LGI2, LSM3, MAGEA1, MAGEA6, MAP3K12, MBD3L1, MIA2, NOL4L, OSBPL8, OTOGL, PDPK1, PLD3, PPM1A, PPP3R1, PRCP, PRDM16, PRRG1, PSMD12, PTPN12, RAP2C, RAPGEF2, RGS18, RNF111, RNF141, SENP5, SLC35A2, SLC45A4, SMNDC1, SOX10, SPCS2, SPDYA, SPOP, SRP54, SUDS3, TAB3, TAF12, TAF6L, TCP10L, TIPARP, TIPRL, TMEM43, TSFM, UBLCP1, ULK4, USP38, USP9X, VPS4B, WNK4, ZNF143

Column: v1.xml-Table_4-GeneSymbol
Genes (65): ANGPT2, ANKRD31, APOA2, AQP4, ARSB, ASXL2, ASZ1, ATP11A, C2CD4C, CAMKMT, CENPI, CHRM1, CLVS1, CNR2, COQ7, CYB5R5, DDX19A, DNAJC27, EPN3, FKBP7, GART, GRIK2, GYPE, H2AC6, HDAC6, HYKK, IL1RAP, KMO, LRCH1, NCAM2, OR51E2, PRAC1, PRDM12, PTPN21, RAB3B, RARG, RBM48, RGS18, RMDN1, SCARA5, SETDB1, SMNDC1, SNRPN, SNTB2, SNX13, SPTB, ST7L, SYN2, TACR1, TASOR2, TIPARP, TMEM59, TMX4, TRIL, TSFM, VCX2, VWA1, WNK4, ZAR1, ZBTB7C, ZNF462, ZNF630, ZNF81, ZNF836, ZSWIM2

Column: v1.xml-Table_5-GeneSymbol
Genes (7): DDX19A, H2AC6, RGS18, SMNDC1, TIPARP, TSFM, WNK4
